Gene lists read by software from the paper's tables and supplementary files (Rummagene). Names were converted to human gene symbols, whatever the organism studied; row order is not kept.

Genes (13): FIS1 GOLPH3 GOT1 GOT2 LDHA MFN1 MFN2 OGDH OPA1 PDHA1 PDHB PRKN RPL37A
Column: 41598_2020_Article_65182.nxml--Gene
Caption: ribosomal protein L37a (RPL37A) expression level housekeeping gene. All primers, as listed in Table **1**  Primer for qRT-PCRRPL37AMFN1MFN2PARK2FIS1PINKOGDHPDHA1PDHBGOT1GOT2LDHAGOLPH3OPA1

Paper: PMC7234995
